Paper: PMC7269325
Source: Rummagene, which extracts columns of genes from supplementary tables. Genes are given as human symbols even where the study used another organism, and not in the table's order.

Column: Maas_Supplemental.doc-3-Question
Caption: Click here for additional data file
Genes (8): C9, C6, C5, C2, C7, C12orf57, C3, C4A

Column: Maas_Supplemental.doc-6-Question
Caption: Click here for additional data file
Genes (5): F5, ATP5PF, F2, F7, F3
